Paper: PMC11269977
Gene lists read by software from the paper's tables and supplementary files (Rummagene). Names were converted to human gene symbols, whatever the organism studied; row order is not kept.

Column: f1000research-12-165610.nxml-Table_1-RBP_name
Genes (60): XRN2 TAF15 KHDRBS3 EXOSC4 HNRNPL RBM41 RBM22 TARDBP RBM6 ZFP36 TRA2A SRSF5 HNRNPC EIF4G2 YBX2 ESRP1 RBM23 HNRNPF SRSF4 KHDRBS2 HNRNPK TRNAU1AP RBM24 RBM20 ZCRB1 ZC3H10 MSI1 RBM15B TIA1 SRSF9 HNRNPA1L2 UNK RO60 EIF3D RBM4 RBM5 SUCLG1 FUS ZFP36L1 HNRNPDL ILF2 PUF60 RBM45 AKAP8L THUMPD1 CELF1 MBNL1 RBM4B RBFOX2 SYNCRIP ZFP36L2 RBMS2 TRA2B HNRNPH2 APOBEC3C PCBP1 HNRNPCL1 PPP1R10 ELAVL4 ZC3H18

Column: f1000research-12-165610.nxml-Table_1-RBP_name_1
Genes (51): RBM11 SFPQ CNOT4 RALYL HNRNPD A1CF PABPC3 ZNF326 PUM1 SRSF2 PCBP4 NOVA1 SRSF8 NUP42 KHSRP SNRPB2 EWSR1 EIF4H ZRANB2 FUBP1 PTBP3 SRSF11 IGF2BP1 DAZAP1 SAFB2 IGF2BP3 CPEB1 SRSF10 SNRPA DAZ3 SF3B6 RBFOX3 RBM3 NSUN2 TDRD10 SF1 CSDE1 HNRNPA2B1 FUBP3 RC3H1 LIN28B PRR3 IGF2BP2 RBM47 PABPN1L BOLL RBMS3 RBM25 PCBP2 HNRNPA0 XRCC6
